Paper: PMC3923659
Gene lists read by software from the paper's tables and supplementary files (Rummagene). Names were converted to human gene symbols, whatever the organism studied; row order is not kept.

Column: pcbi.1003470.s004.docx-0-Interaction
Caption: predicting protein-protein interactions. There are 54 nodes (proteins) and 129 edges (interactions) between them (**Tables S3**)  Experimental and computational information for the edges, linking proteins with 3D structures in PDB, in IL-1 network (104).(DOCX)  Click here for additional data file
Genes (21): IRAK4, MAPKAPK2, RPS6KA5, MAPK8, IRAK2, IL1R1, TAB1, MAP2K7, MAP2K2, MYD88, MAP2K1, IL1RAP, MAP2K4, MAPK10, TRAF6, MAP3K3, MAP2K6, MAPK9, MAPK3, JUN, MAPK1

Column: pcbi.1003470.s004.docx-0-Interaction_1
Genes (27): MYC, MAP2K6, MBP, ATF2, IRAK2, TOLLIP, MAP2K4, IRF7, CREB1, MAPK3, MAPKAPK2, MAPK9, MAP3K3, IRAK4, JUN, MAPK10, TAB2, TAB1, IL1R1, TRAF6, MAPK8, IL1RAP, MYD88, TAB3, RPS6KA5, MAPK1, MAP2K7

Column: pcbi.1003470.s002.docx-0-Interaction
Caption: proteins interact with peptides, all PDB structures could be successfully reproduced via the predictions (**Table S1**)  Verification of the predicted interactions.(DOCX)  Click here for additional data file
Genes (7): MYD88, JUN, IRAK2, MAP2K6, MAPK1, MAPK10, IL1R1

Column: pcbi.1003470.s005.docx-0-Interaction_1
Caption: There are 54 nodes (proteins) and 129 edges (interactions) between them (Tables S3 and **S4**)  Experimental information for the edges (25) linking proteins, at least one of which does not have a 3D structure in PDB.(DOCX)  Click here for additional data file
Genes (15): MAP2K6, MAP2K4, MAP3K3, TRAF6, IL1RAP, TOLLIP, IL1R1, MAPK1, IRAK4, MAP2K1, MYD88, MAP2K3, MAP2K7, IRAK2, MAPK3
